Source: Rummagene, which extracts columns of genes from supplementary tables. Genes are given as human symbols even where the study used another organism, and not in the table's order.

Genes (13): COL11A1, CRADD, ERG, FGF18, FTO, GLIS3, HLA-DPB1, ITIH1, LTBP1, NF1, SLBP, TGFA, TGFB1
Column: AMS-20-3-176741.nxml-Table_I-Mapped_gene

Paper: PMC11264161
